Source: Rummagene, which extracts columns of genes from supplementary tables. Genes are given as human symbols even where the study used another organism, and not in the table's order.

Genes (25): AHNAK AMOT ANKRD52 ARMC5 CD46 CFL1 CTSF EDC4 EDF1 EEFSEC EIF4E2 ENPP7 EWSR1 GSK3B GSTP1 GTSE1 HASPIN HMMR KEAP1 KIF15 KIF18B KRT8 MAD2L1BP SACK1D SIRAL1
Column: DataSheet7.PDF-0-Unnamed_0
Caption: Click here for additional data file

Genes (25): MAPRE1 MARK2 NECAB3 NF2 NR2F2 POLDIP3 PRG2 PSTK RANBP1 RCE1 SAFB SEC24A SGO2 ST6GALNAC4 STK11 SUPT3H TLE3 TMEM50A TNNI2 TRIP12 TRNT1 TUBA1C UBE2D3 ZNHIT1 ZWILCH
Column: DataSheet7.PDF-0-Sensitive_hits
Caption: Click here for additional data file

Genes (25): ACOD1 ACTG1 ALOXE3 ASB7 BCL2L2-PABPN1 BRF1 BTNL8 CHURC1 EVPLL F13A1 FLOT2 FUT8 GALNT1 GJA4 GOSR2 IDI2 IFNW1 KIF2C MAPK6 MRPS31 MZF1 NEXN NOX5 PERP PRKAA2
Column: DataSheet7.PDF-0-Unnamed_1
Caption: Click here for additional data file

Genes (10): RAF1 RBL2 RBM22 SARAF SLFN14 STK10 THEM4 TIMM23 USO1 ZNF654
Column: DataSheet7.PDF-0-Resistant_hits
Caption: Click here for additional data file

Paper: PMC10283505
